Paper: PMC3484994
Source: Rummagene, which extracts columns of genes from supplementary tables. Genes are given as human symbols even where the study used another organism, and not in the table's order.

Column: pone.0048240.s005.xlsx-Sheet1-Unnamed_0
Caption: such as testis and placenta among all species with one difference observed in rodents (**Table S4**)  Detection of MAGE gene expression by EST tags deposited in GenBank_EST. Numbers in parentheses are numbers of EST tags matched.(XLSX)  Click here for additional data file
Genes (24): MAGEA1 MAGEA10 MAGEA11 MAGEA2 MAGEA3 MAGEA4 MAGEA6 MAGEA9 MAGEB1 MAGEB16 MAGEB18 MAGEB2 MAGEB4 MAGEB5 MAGED1 MAGED2 MAGED4 MAGEE1 MAGEE2 MAGEF1 MAGEH1 NDN NSMCE3 TRO

Column: pone.0048240.s006.xlsx-Sheet1-Unnamed_1
Caption: ω = 0.69 with P value = 0.0001 in Mann-Whitney test (Figure 5A and **Table S5**)  Ka/Ks ratios for MAGE genes between human and chimpanzee orthologous pairs.(XLSX)  Click here for additional data file
Genes (20): CPXCR1 CSAG1 CT55 CTAG1B DDX53 DKKL1 FTHL17 MAGEA2 MAGEB1 MAGEB2 MAGEB3 MAGEC1 PAGE2 SAGE1 SPANXA1 SSX1 SSX2 SSX3 TSPY1 XAGE5

Column: pone.0048240.s006.xlsx-Sheet1-Unnamed_4
Genes (33): ADAM2 AKAP3 BAGE4 CT45A3 CTAG2 DDX43 EPPIN FATE1 FMR1NB HORMAD1 IL13RA1 LUZP4 MAGEA11 MAGEA12 MAGEA3 MAGEA4 MAGEA8 MIA2 MORC1 NFX1 NXF2 PLAC1 PRAME SLCO6A1 SPO11 SSX4 SYCE1 SYCP1 TAF7L TEX15 TFDP3 XAGE3 ZNF165

Column: pone.0048240.s002.xlsx-Sheet1-Human_Gene
Caption: elephant genome. Details of the gene list and associated reference annotation are provided in **Table S1**  Mining of MAGE genes across genomes. ps, pseudogene. For models without an annotation, a convention of MAGE-gene-Like is followed.(XLSX)  Click here for additional data file
Genes (37): MAGEA1 MAGEA10 MAGEA11 MAGEA12 MAGEA2 MAGEA2B MAGEA3 MAGEA4 MAGEA6 MAGEA8 MAGEA9 MAGEA9B MAGEB1 MAGEB10 MAGEB16 MAGEB17 MAGEB18 MAGEB2 MAGEB3 MAGEB4 MAGEB5 MAGEB6 MAGEC1 MAGEC2 MAGEC3 MAGED1 MAGED2 MAGED4 MAGED4B MAGEE1 MAGEE2 MAGEF1 MAGEH1 MAGEL2 NDN NSMCE3 TRO

Column: pone.0048240.s002.xlsx-Sheet1-Chimp_Gene
Genes (31): MAGEA1 MAGEA10 MAGEA11 MAGEA12 MAGEA2 MAGEA4 MAGEA8 MAGEA9 MAGEB1 MAGEB10 MAGEB16 MAGEB17 MAGEB18 MAGEB2 MAGEB3 MAGEB4 MAGEB5 MAGEB6 MAGEC1 MAGEC2 MAGEC3 MAGED1 MAGED2 MAGED4 MAGEE1 MAGEF1 MAGEH1 MAGEL2 NDN NSMCE3 TRO
